Paper: PMC11366507
Gene lists read by software from the paper's tables and supplementary files (Rummagene). Names were converted to human gene symbols, whatever the organism studied; row order is not kept.

Column: ab-23-0448.nxml-Table_1-Gene
Genes (11): BAX BCL2 CASP3 CYP11A1 CYP19A1 FSHR GAPDH HSD3B7 PRLR STAR TP53
